Paper: PMC8084602
Gene lists read by software from the paper's tables and supplementary files (Rummagene). Names were converted to human gene symbols, whatever the organism studied; row order is not kept.

Column: main.pdf-1-Gene
Genes (15): CD14, ACE2, TLR4, ACE, MX1, FCER2, CCL5, OAS1, IFNG, MBL2, EIF2AK2, CLEC4M, ICAM3, IL10, TLR2
